Source: Rummagene, which extracts columns of genes from supplementary tables. Genes are given as human symbols even where the study used another organism, and not in the table's order.

Genes (66): POFUT1, HMGCS1, INCENP, ZNF774, BTN2A1, TMEM25, COL1A1, CEP20, RICTOR, LRRC61, SNRPF, CARD19, ELF4, FAAP24, G6PD, PRX, ING5, NABP2, PABIR2, BCL2A1, TTC39A, CD99L2, IKBKG, AIFM2, PIGT, FBXL15, TRMT2B, RNF169, ATOSB, TAOK2, DHX37, INKA2, ZW10, TRAPPC4, PTPN12, DEPDC1B, LARS2, GUCA1B, ACVR1B, CAPN7, OXCT1, ATP6V1G1, BCAR1, ACOX1, ZNF446, NR4A1, ASPSCR1, APEX1, GDI2, KLC4, FAM168A, MTUS1, IKBKE, ST6GAL1, UBALD2, PKD1L3, KRI1, PTDSS1, PLOD1, MCMDC2, DGUOK, CEP72, FOXRED2, ADSL, EIF3C, BOC
Column: BJH-199-344-s001.docx-1-Gene
Caption: the interim analysis 16 release. The characteristics of the population are described in Table **S1**  Table S1 Table S2 Figure S1 Figure S2 Figure S3  Click here for additional data file

Paper: PMC9804640
